Paper: PMC6692369 (part 1 of 2)
Gene lists read by software from the paper's tables and supplementary files (Rummagene). Names were converted to human gene symbols, whatever the organism studied; row order is not kept.

Column: 41467_2019_11293_MOESM7_ESM.xlsx-Sheet1-Unnamed_2
Caption: amounts (based on peptide counts) in the ΔSmu1/RED and kinetically-stalled B complexes (Supplementary Data **3**)  Supplementary Data 3
Genes (162): ALYREF AQR BCAS2 BCLAF1 BUD13 BUD31 CCAR1 CCDC12 CD2BP2 CDC40 CDC5L CHERP CRNKL1 CTNNBL1 CWC15 CWC22 DDX17 DDX23 DDX39B DDX41 DDX42 DDX46 DDX5 DHX15 DHX16 DHX35 DHX38 DHX8 DHX9 DNAJC8 EFTUD2 EIF4A3 ELAVL1 GPKOW HNRNPA0 HNRNPA1 HNRNPA2B1 HNRNPA3 HNRNPAB HNRNPC HNRNPDL HNRNPF HNRNPH1 HNRNPH3 HNRNPK HNRNPL HNRNPM HNRNPR HNRNPU HNRNPUL1 HNRNPUL2 HSPA8 IGF2BP3 IK ILF2 KIN LSM2 LSM3 LSM4 LSM6 LSM7 LSM8 MAGOH MFAP1 MTREX NCBP1 NCBP2 PABPC1 PABPC4 PCBP1 PHF5A PLRG1 PNN PPIE PPIH PPIL1 PPIL2 PPP1CA PQBP1 PRCC PRP4K PRPF19 PRPF3 PRPF31 PRPF38A PRPF4 PRPF40A PRPF6 PRPF8 PUF60 RBM17 RBM22 RBM25 RBM4 RBM42 RBM5 RNF113A RNPS1 SAP18 SART1 SF3A1 SF3A2 SF3B1 SF3B2 SF3B3 SF3B5 SF3B6 SMNDC1 SMU1 SNIP1 SNRNP200 SNRNP40 SNRNP70 SNRPA SNRPA1 SNRPB SNRPB2 SNRPC SNRPD1 SNRPD2 SNRPD3 SNRPE SNRPF SNRPG SNU13 SNW1 SRRM1 SRRM2 SRRT SRSF1 SRSF11 SRSF3 SRSF4 SRSF6 SRSF7 SRSF9 SUGP1 SYF2 SYNCRIP TCERG1 TFIP11 THOC1 THOC2 THOC3 THOC5 THOC6 THRAP3 TRA2B TXNL4A U2AF1 U2AF2 U2SURP UBL5 USP39 WBP11 WBP4 WDR83 XAB2 YBX1 YBX3 ZMAT2 ZNF830

Column: 41467_2019_11293_MOESM8_ESM.xlsx-Tab_S3_2-Unnamed_5
Caption: the standard deviation obtained from two independent experiments. Source data are provided as a **Source Data**  Source Data
Genes (657): AAR2 ACIN1 ACTA1 ACTB ACTL6A ACTN1 ACTN4 ADAR AHNAK AKAP8 ALB ALDOA ALYREF AMY1A ANP32A ANXA1 ANXA2 AP2B1 APOBEC3B APOBEC3C AQR ARF1 ARG1 ARGLU1 ASCC1 ASCC2 ASCC3 ATP5F1A AZGP1 BAG2 BAZ1A BCAS2 BCLAF1 BRIX1 BUB3 BUD13 BUD31 BYSL C8orf33 CAAP1 CASP14 CAT CBLL1 CCAR1 CCAR2 CCDC12 CCNQ CCNT1 CCT3 CCT4 CCT5 CCT6A CCT8 CD2BP2 CDC40 CDC5L CDC73 CDK13 CDKN2AIP CENATAC CFAP20 CFL1 CHD7 CHERP CHLSN CLASRP CLK1 CLTC COPB2 CORO1C CPA4 CPSF1 CPSF2 CPSF3 CRNKL1 CRTAP CSNK1A1 CST1 CSTA CSTF2 CTNNBL1 CWC15 CWC22 CWC25 CWC27 DARS1 DCD DDB1 DDX1 DDX17 DDX20 DDX21 DDX23 DDX24 DDX39A DDX39B DDX3X DDX41 DDX42 DDX46 DDX5 DDX55 DDX60 DDX60L DEFA1 DHX15 DHX16 DHX29 DHX30 DHX35 DHX36 DHX38 DHX8 DHX9 DIDO1 DKC1 DNAJA1 DNAJA2 DNAJC17 DNAJC8 DSC1 DSC3 DSG1 DSP DYNC1H1 DYNLL1 EBNA1BP2 ECM1 EEF1A1 EEF1D EEF1E1 EEF1G EEF2 EFTUD2 EIF2S1 EIF2S2 EIF2S3 EIF3A EIF3B EIF3C EIF3D EIF3E EIF3F EIF3G EIF3H EIF3I EIF3J EIF3K EIF3L EIF3M EIF4A1 EIF4A3 EIF4G1 EIF4G2 EIF6 ELAVL1 ENO1 EPRS1 ERH EXOSC1 EXOSC10 EXOSC2 EXOSC3 EXOSC4 EXOSC5 EXOSC6 EXOSC7 EXOSC8 EXOSC9 FABP5 FASN FAU FBL FIP1L1 FLG2 FLNA FNBP4 FRG1 FUBP1 FUBP3 GANAB GAPDH GCFC2 GEMIN5 GGCT GNL3 GPANK1 GPATCH1 GPATCH8 GPKOW GRWD1 GSDMA GTPBP4 GYS1 H1-3 H2BC3 H4C1 HDAC2 HELZ2 HMGB1 HNRNPA0 HNRNPA1 HNRNPA2B1 HNRNPA3 HNRNPAB HNRNPC HNRNPD HNRNPDL HNRNPF HNRNPH1 HNRNPH3 HNRNPK HNRNPL HNRNPM HNRNPR HNRNPU HNRNPUL1 HNRNPUL2 HRNR HSP90AA1 HSP90AB1 HSP90B1 HSPA1A HSPA5 HSPA8 HSPB1 HTATIP2 IARS1 IGF2BP1 IGF2BP3 IK ILF2 ILF3 ISY1 JUP KARS1 KIN KPNA2 KPRP KRT1 KRT10 KRT12 KRT13 KRT14 KRT16 KRT17 KRT18 KRT2 KRT25 KRT27 KRT28 KRT3 KRT31 KRT33B KRT4 KRT5 KRT6A KRT6B KRT6C KRT7 KRT71 KRT73 KRT76 KRT77 KRT78 KRT8 KRT80 KRT86 KRT9 LARP1 LARP4 LARP7 LARS1 LAS1L LCN1 LDHA LDHB LENG8 LGALS7 LMNA LRPPRC LSM2 LSM3 LSM4 LSM5 LSM6 LSM7 LSM8 LTF LTV1 LUC7L3 LYAR LYZ MAGOHB MATR3 MDN1 MEPCE MFAP1 MPHOSPH6 MSI2 MTREX MVP MYH2 MYH9 NACA NAT10 NCBP1 NCBP2 NCBP3 NCCRP1 NCOA5 NCOR1 NFRKB NKRF NKTR NOP2 NPM1 NSRP1 NUCLEOLIN NUDT21 NUMA1 NUSAP1 P3H1 P4HB PABPC1 PABPC4 PABPN1 PAXBP1 PBRM1 PCBP1 PCNA PDCD4 PELP1 PHF5A PIP PKM PKP1 PLEC PLIN3 PLOD1 PLRG1 PNN POLDIP3 POLR2E POLR2H PPIA PPIB PPIE PPIG PPIH PPIL1 PPIL2 PPIL3 PPIL4 PPP1CA PPP1R8 PPP2CA PPRC1 PQBP1 PRCC PRDX1 PRDX2 PRDX6 PRKDC PRMT5 PRP4K PRPF19 PRPF3 PRPF31 PRPF38A PRPF38B PRPF4 PRPF40A PRPF6 PRPF8 PRRC2A PRRC2B PRRC2C PSMA5 PSMA6 PSMA7 PSMB5 PSMB6 PSMB7 PUF60 PURA PURB PWP1 PWP2 RACK1 RALY RAN RARS1 RAVER1 RBBP4 RBBP6 RBBP7 RBM10 RBM14 RBM15 RBM15B RBM17 RBM22 RBM25 RBM27 RBM39 RBM4 RBM42 RBM5 RBM6 RBM7 RBM8A RBMX RBMX2 RFC4 RIOK1 RNF113A RNF213 RNPS1 RPL10 RPL10A RPL11 RPL12 RPL13 RPL13A RPL15 RPL17 RPL18 RPL19 RPL23A RPL26 RPL27 RPL28 RPL3 RPL30 RPL31 RPL36AL RPL38 RPL4 RPL5 RPL6 RPL7 RPL7A RPL8 RPL9 RPLP0 RPLP1 RPLP2 RPS10 RPS11 RPS12 RPS13 RPS14 RPS15 RPS15A RPS16 RPS17 RPS18 RPS19 RPS2 RPS20 RPS21 RPS23 RPS24 RPS25 RPS27 RPS27A RPS27L RPS28 RPS3 RPS3A RPS4X RPS5 RPS6 RPS7 RPS8 RPS9 RPSA RRBP1 RSRC1 RTN4 RUVBL1 RUVBL2 S100A16 S100A7 S100A8 S100A9 SAFB SAFB2 SAP18 SAP30BP SARNP SART1 SART3 SCAF11 SEMG1 SERPINB12 SERPINB3 SET SETD2 SF1 SF3A1 SF3A2 SF3A3 SF3B1 SF3B2 SF3B3 SF3B4 SF3B5 SF3B6 SFSWAP SKP1 SLC4A1AP SLTM SMARCA4 SMARCA5 SMNDC1 SMU1 SNIP1 SNRNP200 SNRNP27 SNRNP40 SNRNP70 SNRPA SNRPA1 SNRPB SNRPB2 SNRPC SNRPD1 SNRPD2 SNRPD3 SNRPE SNRPF SNRPG SNRPN SNU13 SNW1 SON SPEN SRBD1 SREK1 SRP14 SRP9 SRPK1 SRPK2 SRRM1 SRRM2 SRRT SRSF1 SRSF10 SRSF11 SRSF2 SRSF3 SRSF4 SRSF5 SRSF6 SRSF7 SRSF9 SSB SSRP1 STRAP STRBP SUB1 SUGP1 SUGP2 SUPT16H SYF2 SYMPK SYNCRIP TARDBP TBL1XR1 TBL3 TCERG1 TCP1 TFIP11 TGM1 TGM3 THOC1 THOC2 THOC3 THOC5 THOC6 THOC7 THRAP3 TKT TOE1 TOP1 TOP2A TPD52L2 TPI1 TPM3 TRA2A TRA2B TRIM56 TRIP4 TRIR TRMT1L TRRAP TSR1 TTC14 TUBA1B TUBA1C TUBA4A TUBB TUBB4B TXN TXNL4A U2AF1 U2AF2 U2SURP UBL5 UBR5 UPF3B USP39 USP42 VAT1 VCP VIM VIRMA WBP11 WBP4 WDR25 WDR3 WDR33 WDR36 WDR5 WDR77 WDR82 WDR83 WTAP XAB2 XRCC5 XRCC6 XRN1 XRN2 YBX1 YBX3 YTHDC1 YTHDC2 YWHAE YWHAG YWHAZ ZC3H11A ZC3H13 ZC3H14 ZC3H18 ZC3HAV1 ZCCHC8 ZFC3H1 ZFR ZGPAT ZMAT2 ZNF318 ZNF326 ZNF638 ZNF830 ZRANB2

Column: 41467_2019_11293_MOESM6_ESM.xlsx-AltSplicing_SMU1-Unnamed_1
Caption: Supplementary Data 2
Genes (2474): A4GALT AAAS AACS AAGAB AAMDC AARS2 ABCA2 ABCA5 ABCB10 ABCB8 ABCC2 ABCE1 ABCF1 ABHD3 ABHD5 ABHD6 ABI1 ABL1 ABLIM1 ACACA ACAD10 ACAD9 ACADVL ACD ACLY ACOT9 ACP1 ACSF2 ACSL1 ACSL3 ACSL4 ACSS2 ADA ADAM15 ADAMTSL4 ADAMTSL5 ADAR ADARB1 ADAT1 ADCK2 ADCY3 ADCY9 ADD1 ADD3 ADGRG1 ADGRG2 ADGRG6 ADNP ADNP2 ADPGK ADRM1 AFAP1L1 AFF1 AFG1L AFMID AFTPH AGAP1 AGRN AGTPBP1 AGTRAP AHCTF1 AHCYL1 AHI1 AHR AHRR AIP AKAP10 AKAP11 AKAP9 AKIP1 AKR1A1 AKT1 ALAS1 ALDH16A1 ALDH3B1 ALG11 ALG13 ALG9 ALKBH3 AMBRA1 AMMECR1L AMOTL1 ANAPC11 ANAPC16 ANAPC5 ANGEL2 ANKRD10 ANKRD11 ANKRD17 ANKRD9 ANKS3 ANKS6 ANLN ANO6 ANO8 ANXA2 ANXA5 AOPEP AP1AR AP1B1 AP1G2 AP1M2 AP1S2 AP3B1 AP3M1 AP4M1 AP5Z1 APAF1 APBB2 APEX2 API5 APLP2 APMAP APOO APP APPL2 APTX ARAF ARFGAP2 ARFGEF2 ARFIP2 ARHGAP1 ARHGAP10 ARHGAP11A ARHGAP17 ARHGAP18 ARHGAP21 ARHGAP5 ARHGEF1 ARHGEF10L ARHGEF11 ARHGEF2 ARHGEF7 ARHGEF9 ARID5B ARMC1 ARMC10 ARMC8 ARMH3 ARNT ARSA ASAH2B ASAP2 ASB8 ASCC1 ASPH ASPM ASPSCR1 ASS1 ASXL1 ATAT1 ATE1 ATF6B ATG13 ATG14 ATG16L1 ATG4B ATG4C ATG4D ATG5 ATG9A ATM ATOX1 ATP11A ATP11C ATP13A1 ATP13A3 ATP1B3 ATP2B1 ATP5F1C ATP5MK ATP5PD ATP6V0A1 ATP6V1H ATPAF1 ATPSCKMT ATR ATRX ATXN2 ATXN2L ATXN7 AUH AUP1 AURKA AVL9 AXL AZIN1 B4GALNT4 B4GALT1 B4GALT3 BAG6 BAHD1 BAIAP2 BANP BAX BAZ1A BBS4 BBX BCAP29 BCAT2 BCL2L12 BCL2L2-PABPN1 BCL7A BCL9L BCLAF1 BCLAF3 BCOR BDH2 BECN1 BET1L BICRAL BIN1 BIRC6 BKGD BLTP1 BLTP2 BLZF1 BMPR1A BMS1 BOD1L1 BOLA2B BOLA3 BOP1 BORA BPTF BRAT1 BRCA1 BRCC3 BRD10 BRD2 BRD8 BRD9 BRIP1 BROX BRPF1 BRPF3 BRWD3 BTAF1 BTBD1 BTBD2 BTBD3 BTF3L4 BTN2A1 BTN3A1 BTN3A2 C17orf58 C19orf12 C19orf47 C1D C1QBP C1QTNF6 C1RL C1S C1orf216 C1orf52 C21orf58 C2CD3 C4BPB C4orf33 C5orf22 C9orf85 CACNA2D3 CACNB2 CALD1 CALU CAMK1D CAMK2G CAMKK2 CAMLG CAMTA1 CAP2 CAPN7 CAPRIN2 CARD14 CASK CASP1 CASP4 CASP7 CASP8 CASP8AP2 CASP9 CAST CBFB CBR4 CBS CBX2 CBX5 CBY1 CC2D1A CC2D1B CCAR1 CCDC107 CCDC112 CCDC120 CCDC125 CCDC138 CCDC14 CCDC142 CCDC18 CCDC25 CCDC50 CCDC57 CCDC66 CCDC77 CCDC90B CCDC91 CCNB1IP1 CCNT1 CCNT2 CCNY CCS CCZ1B CD164 CD320 CD44 CD46 CD47 CD55 CD59 CD99L2 CDA CDAN1 CDC14B CDC16 CDC25A CDC25C CDC27 CDC42BPA CDC42BPB CDC42SE1 CDC42SE2 CDC45 CDCA2 CDCA3 CDH10 CDK1 CDK10 CDK16 CDK17 CDK18 CDK2 CDK5 CDK5RAP1 CDK5RAP2 CDON CDT1 CEBPZOS CELF1 CENATAC CENPE CENPI CENPK CENPM CENPN CENPU CENPV CENPW CEP104 CEP192 CEP295 CEP41 CEP57 CEP57L1 CEP70 CEP78 CEP83 CEP85 CERS5 CFAP68 CFB CHD1L CHD2 CHD3 CHD4 CHD6 CHD8 CHDH CHEK1 CHEK2 CHTF18 CHTOP CIAO1 CIAO2A CIC CIP2A CIRBP CKAP2 CLASRP CLCN3 CLEC16A CLINT1 CLIP1 CLK1 CLK2 CLSPN CLSTN1 CLSTN3 CLTCL1 CLUH CMBL CMC1 CMC4 CMPK1 CNBP CNOT11 CNOT2 CNOT6 CNPY3 CNTNAP4 COA1 COA5 COBL COG2 COG5 COL12A1 COL27A1 COL4A1 COL4A5 COLGALT1 COMMD4 COPA COPS3 COPS6 COPS7A COQ3 COQ5 COQ6 CORO6 COX20 CPA4 CPAP CPEB2 CPLANE1 CPNE1 CPNE3 CPS1 CPSF1 CPSF7 CPT2 CRACD CRAT CREB3 CREBBP CREBZF CREG2 CREM CRIM1 CRLS1 CRY1 CRYBG3 CRYZ CSDE1 CSE1L CSNK1A1 CSNK1G3 CSNK2A1 CSNK2A2 CSPP1 CSTF3 CTDNEP1 CTDSP2 CTDSPL CTH CTNND1 CTNS CTPS1 CTPS2 CTSC CTSL CTTN CUL1 CUL4A CUL7 CUL9 CWF19L1 CYBC1 CYC1 CYFIP1 CYP11A1 CYRIB CYTH2 D2HGDH DAB2IP DAG1 DALRD3 DBF4B DBN1 DBR1 DCAF1 DCAF10 DCAF11 DCAF15 DCAF6 DCAF8 DCBLD1 DCLRE1C DCPS DCTD DCTN2 DCXR DDA1 DDB2 DDHD1 DDIAS DDIT3 DDR1 DDR2 DDX11 DDX31 DDX39A DDX3X DDX42 DDX5 DDX50 DDX51 DDX54 DDX55 DEF8 DELE1 DENND10 DENND1A DENND3 DENND4B DENND4C DENND5A DENND5B DEPDC1 DEPDC1B DESI1 DESI2 DGAT1 DGKZ DGUOK DHPS DHRSX DHTKD1 DHX16 DHX35 DHX36 DHX9 DIAPH1 DIMT1 DIO2 DIP2A DLD DLG1 DLG3 DLST DLX4 DMAC2 DMAC2L DMD DMTF1 DMXL2 DNA2 DNAJB12 DNAJB6 DNAJC10 DNAJC11 DNAJC13 DNAJC19 DNAJC2 DNAJC21 DNAJC24 DNAJC5 DNHD1 DNM1L DNM2 DNMT1 DNPEP DOCK5 DOCK7 DOCK9 DONSON DPAGT1 DPCD DPH1 DPH2 DPH3 DPH5 DPH7 DPP7 DPP8 DPP9 DPY19L4 DPY30 DRAM1 DRAM2 DROSHA DSN1 DST DTL DTWD1 DTYMK DUS1L DUSP12 DUSP16 DUSP2 DVL1 DYNC1H1 E2F7 E4F1 EAF1 ECHDC1 ECHDC2 ECI2 ECT2 EDC3 EDC4 EDEM2 EDRF1 EEF1D EEF2K EEF2KMT EFCAB14 EHBP1L1 EHMT1 EHMT2 EIF1AD EIF2AK1 EIF2AK2 EIF2AK4 EIF3B EIF3K EIF4A2 EIF4E2 EIF4G2 EIF4G3 EIF4H EIF6 ELL2 ELMO2 ELOC ELP2 ELP3 ELP6 EMC2 EME1 EML3 EML4 EMSY ENAH ENDOV ENKD1 ENO3 ENOPH1 ENOSF1 ENTPD4 ENTPD6 ENTR1 EOLA2 EPB41 EPB41L1 EPC1 EPGN EPN1 EPOR EPS15 EPS15L1 ERBB2 ERBIN ERC1 ERCC1 ERCC2 ERCC8 ERGIC2 ERI1 ERI3 ERICH1 ERLEC1 ESPL1 ESRP2 ESS2 ESYT2 ETFA ETHE1 ETS2 EVI5 EWSR1 EXD2 EXO1 EXOC2 EXOC3 EXOC5 EXOC7 EXOSC1 EXOSC2 EXOSC8 EXOSC9 EXTL2 EYA3 EYA4 EZH2 F3 FAAP20 FADS2 FAIM FAM111B FAM114A2 FAM135A FAM13B FAM193A FAM199X FAM20C FAM219B FAM234A FAM241A FAM76A FAM91A1 FANCA FANCD2 FANCE FANCI FANCL FANK1 FARSA FASN FASTK FASTKD1 FASTKD2 FASTKD3 FBH1 FBLN2 FBXL4 FBXL6 FBXO11 FBXO22 FBXO28 FBXO38 FBXO4 FBXO43 FBXO44 FBXO7 FBXW2 FBXW5 FCHO1 FDPS FERMT2 FERRY3 FGD1 FGFR1OP2 FGFR4 FHIP2B FHL2 FHOD1 FIBP FIP1L1 FIS1 FKBP5 FKBP8 FKRP FLNA FLNB FLOT1 FLOT2 FLVCR1 FLYWCH1 FMNL1 FMNL2 FNBP1 FNDC3A FNDC3B FNIP2 FOSL2 FOXJ3 FOXM1 FPGS FRMD8 FRYL FTSJ3 FUBP1 FUBP3 FUS FXR1 FYN G3BP1 G3BP2 GABARAPL1 GABPB1 GABPB2 GABRA3 GABRE GALK2 GALNT11 GALNT7 GANAB GAPVD1 GART GBA2 GBF1 GCC2 GCFC2 GDA GEMIN2 GFM2 GFUS GGA1 GGCX GHDC GIGYF1 GINS3 GIT2 GK GK5 GLCCI1 GLE1 GLMN GLMP GLOD4 GLP2R GLRX3 GLYR1 GMIP GMPPA GMPR2 GMPS GNL2 GNL3 GNPAT GNPTG GOLGA1 GOLGA2 GOLGA4 GOLGA8A GOLGB1 GOLIM4 GOLM2 GOLPH3L GORAB GOSR1 GPATCH8 GPBP1 GPC5 GPD1L GPR107 GPR158 GPS1 GPSM2 GRAMD1A GRB10 GRIPAP1 GRK6 GRN GSDME GSE1 GSK3B GSS GSTT1 GSTT2 GTF2H2C GTF2H3 GTF2I GTF3C3 GTF3C5 GTPBP2 GTPBP6 GTPBP8 GYG1 H2BC11 HACD1 HACD3 HACE1 HACL2 HADHB HAGHL HARS2 HAUS2 HAUS5 HBP1 HCFC1 HCN2 HDAC4 HDAC5 HDAC6 HDAC7 HDAC8 HDDC2 HDLBP HEATR3 HEATR5A HEATR6 HECTD1 HEG1 HEMK1 HERC2 HERC4 HERC5 HERPUD2 HFE HGS HGSNAT HIBCH HIPK1 HIPK3 HLTF HMGB2 HMGB3 HMGN3 HMGN5 HMGXB3 HMMR HNRNPA2B1 HNRNPA3 HNRNPC HNRNPH1 HNRNPH3 HNRNPK HNRNPM HNRNPR HNRNPUL1 HOOK2 HOXC4 HPS3 HPS4 HSCB HSD3B7 HSF1 HSF4 HSPA12A HSPA14 HSPH1 HUWE1 HYCC1 HYI IARS1 ICE2 IDE IDH3B IFI16 IFI27L1 IFI44 IFRD2 IFT122 IFT22 IFT25 IFT54 IGF2BP3 IGSF3 IKBKB IKBKE IL15 IL17RA IL17RB IL17RC IL18 IL1RAP IL20RB IL4R IL6ST ILK ILKAP IMMP1L IMMT IMPA1 IMPACT INCENP INF2 ING4 INIP INO80 INO80E INPP5K INPPL1 INSIG1 INSR INTS14 INTS7 INTS8 INTS9 INVS IP6K2 IPO11 IQCB1 IQGAP3 IQSEC1 IRAK4 IRF2BP2 IRF3 ISCU ISOC2 IST1 ITGA2 ITGA3 ITGB1BP1 ITGB5 ITGB8 ITPR1 ITPR3 ITPRID2 ITSN1 IVD IVNS1ABP JAG2 JDP2 JKAMP JMJD8 JPH1 JUP KAT2A KATNA1 KAZALD1 KCTD15 KCTD20 KCTD3 KCTD9 KDM1B KDM2A KDM4A KDM6A KDSR KHDC4 KIAA0040 KIAA0586 KIAA1191 KIAA1549 KIF11 KIF13A KIF14 KIF18A KIF18B KIF20A KIF20B KIF21A KIF22 KIF23 KIF2A KIF4A KIF9 KIFC2 KIFC3 KITLG KLHDC3 KLHDC4 KLHL12 KLHL17 KLHL20 KLHL42 KMT2A KMT2B KMT2C KMT5C KNL1 KNOP1 KNSTRN KNTC1 KREMEN1 KTN1 KYAT1 L1CAM LAMA1 LAMA3 LAMA5 LAMB1 LAMB2 LAMTOR3 LAMTOR4 LARP1 LARP4 LARP4B LARP7 LARS1 LARS2 LBR LDAF1 LDLR LENG8 LETMD1 LIAS LIG1 LIMCH1 LIN9 LIPH LLGL2 LMBR1 LMBRD2 LMF2 LMO7 LONP2 LPCAT3 LPCAT4 LPIN1 LPIN2 LRCH3 LRIG2 LRP8 LRPPRC LRR1 LRRC23 LRRC42 LRRC45 LRRFIP1 LRRFIP2 LRWD1 LSM14A LSS LTA4H LTAP1 LTBP4 LY6K LZTFL1 LZTS2 MACF1 MACROD1 MAGEA6 MAGED2 MAGOH MALT1 MAMDC2 MAMLD1 MAN2A1 MAN2A2 MAN2C1 MANBA MANBAL MANEAL MAP3K7 MAP3K8 MAP4 MAP4K2 MAP4K4 MAP7 MAPDA MAPK11 MAPK14 MAPK4 MAPK9 MAPKAPK2 MAPKAPK5 MARF1 MARK2 MARK3 MAST2 MATCAP2 MATR3 MBD1 MBD4 MBNL1 MBNL2 MBTD1 MCAM MCCC2 MCEE MCF2L MCM2 MCM3AP MCM8 MCRIP2 MCTP2 MCUR1 MDC1 MDFIC MDH1 MDM2 MDM4 MEAF6 MECP2 MED12 MED15 MED23 MED31 MED8 MEF2A MEF2D MEGF6 MEGF8 MEIS3 MELK MEST METTL1 METTL13 METTL16 METTL17 METTL23 METTL26 METTL4 METTL5 MFF MFN1 MFN2 MFSD12 MGA MGAT1 MGAT4B MGAT5B MGST3 MIA3 MIER2 MINDY3 MINK1 MIOS MIS12 MIS18BP1 MITD1 MKI67 MKLN1 MKNK1 MKS1 MLH1 MLLT10 MLXIP MMAB MMACHC MMS19 MND1 MOCS2 MOK MON2 MORF4L2 MOSPD1 MOV10 MPDZ MPHOSPH9 MPI MPP3 MPP7 MPPE1 MPRIP MPV17 MPZL1 MRE11 MROH1 MRPL18 MRPL2 MRPL21 MRPL33 MRPL37 MRPL40 MRPL42 MRPL43 MRPL49 MRPS11 MRPS18C MRPS27 MRRF MRS2 MRTFB MSH3 MSI2 MSL3 MST1R MTA1 MTA3 MTCL1 MTERF2 MTERF3 MTF2 MTHFD2 MTHFSD MTIF2 MTIF3 MTMR12 MTMR14 MTMR2 MTMR3 MTMR6 MTR MTRF1 MTSS2 MTX2 MUC1 MXRA7 MYL12A MYL6 MYL6B MYNN MYO10 MYO18A MYO19 MYO1B MYO5A MYO5C MYOF MYPN MYSM1 NAA35 NAB1 NABP2 NADK NADK2 NAE1 NAGPA NAP1L1 NAP1L4 NARF NASP NAV1 NAV2 NAXD NBEAL2 NBN NBPF1 NBPF11 NBPF15 NCAPD2 NCAPD3 NCAPG NCAPG2 NCBP2 NCDN NCKAP5L NCKIPSD NCLN NCOA4 NCOA6 NCOA7 NCOR1 NCOR2 NCSTN NDC1 NDEL1 NDOR1 NDUFAF7 NDUFB3 NDUFB5 NDUFS4 NDUFV1 NDUFV3 NECAP1 NEDD4L NEK1 NEK7 NEK9 NELFCD NEMF NETO2 NEURL4 NEXN NF1 NF2 NFATC2IP NFATC3 NFIB NFKB2 NFX1 NFYA NHS NIF3L1 NIPA2 NIPBL NIPSNAP2 NISCH NIT1 NME4 NOC2L NOD1 NOL6 NOL8 NOLC1 NOM1 NOP2 NPAT NPDC1 NPEPPS NPHP3 NPIPA1 NPIPA7 NPM1 NPR3 NPRL2 NPRL3 NPTX1 NQO1 NQO2 NR1H3 NR2C1 NR2C2AP NRG4 NRM NSD1 NSD2 NSL1 NSMAF NSMCE1 NSMCE2 NSMCE4A NSRP1 NSUN2 NSUN5 NT5C NT5C2 NT5E NTAN1 NUBP1 NUBP2 NUDCD2 NUDCD3 NUF2 NUMB NUP160 NUP205 NUP210 NUP62CL NUS1 NUSAP1 NVL OARD1 OBSCN OCIAD2 OCRL ODF2 ODF2L OFD1 OGA OIP5 OLA1 OPA1 OPLAH OPN3 OPTN ORC1 ORC2 ORMDL1 OSBP OSBP2 OSBPL1A OSBPL3 OSBPL6 OSBPL9 OSER1 OSGIN2 OSMR OTUB1 OTUD7B OXLD1 OXR1 OXSR1 P3H1 P3H4 P4HA1 P4HA2 PABIR2 PABIR3 PABPC1L PACRGL PACS1 PACS2 PAFAH1B1 PALS1 PAM PAPOLA PAPSS1 PAQR5 PARD3 PARL PARP12 PARP4 PARP6 PARPBP PATL1 PAXBP1 PAXX PBRM1 PBX2 PC PCBP2 PCED1A PCGF1 PCGF5 PCID2 PCLAF PCM1 PCMTD1 PCMTD2 PCNP PCNT PCNX1 PCNX3 PCSK7 PCYT2 PDCD10 PDCD4 PDCD6IP PDE10A PDE2A PDE4B PDE8A PDE8B PDLIM5 PDLIM7 PEA15 PEF1 PELI3 PEPD PES1 PEX14 PEX2 PEX5 PEX6 PFAS PFKL PGAP2 PGAP6 PGM3 PGP PGS1 PHACTR4 PHC2 PHC3 PHF1 PHF14 PHF20 PHF20L1 PHF21A PHF3 PHF8 PHKB PHKG2 PHLDB2 PHTF2 PHYKPL PI4KA PI4KB PIBF1 PICALM PIDD1 PIEZO1 PIEZO2 PIF1 PIGF PIGG PIGL PIGN PIGP PIGQ PIK3CB PIKFYVE PIM3 PIN1 PIN4 PIP4K2C PIP5K1A PIP5K1B PIR PITPNB PITPNC1 PITPNM1 PKD1 PKM PKN2 PKN3 PKP4 PLA2G12A PLA2G6 PLAC8 PLAGL1 PLCB3 PLD1 PLD3 PLEC PLEKHA1 PLEKHA2 PLEKHG2 PLEKHG4 PLEKHH1 PLGRKT PLOD3 PLSCR1 PLSCR4 PLXNB2 PLXND1 PMPCB PMS2 PNKP PNN PNPLA6 PNPLA8 POC1A POC1B PODXL POFUT2 POGZ POLA1 POLB POLD2 POLDIP3 POLE2 POLG POLK POLM POLR2G POLR2I POLR3E POLR3GL POLR3H POM121 POM121C POMGNT1 POMT2 PON2 POT1 POU6F1 PPDPFL PPEF1 PPFIBP1 PPHLN1 PPIH PPIL2 PPIL3 PPIP5K2 PPM1G PPP1R12A PPP1R12B PPP1R12C PPP1R15B PPP1R16A PPP1R18 PPP1R9A PPP2R5C PPP2R5D PPP3CA PPP3CB PPP3CC PPP4C PPP4R3A PPP4R3B PPP5C PPP6R1 PPP6R2 PPP6R3 PPRC1 PQBP1 PRAG1 PRAME PRC1 PRELID3B PREPL PRICKLE4 PRKAA2 PRKAR2A PRKCSH PRKD3 PRKDC PRKRIP1 PRKX PRMT1 PRMT2 PRMT2IP PRMT7 PROSER3 PRP4K PRPF31 PRPF38B PRPF39 PRPF40A PRPF8 PRR12 PRR14L PRR3 PRRC2A PRRC2B PRRC2C PRSS21 PRSS56 PRUNE1 PRX PRXL2C PSAP PSAT1 PSEN2 PSG5 PSIP1 PSMC1 PSMC4 PSME4 PSMG1 PTAR1 PTDSS2 PTER PTGES3 PTK2 PTOV1 PTP4A1 PTPA PTPN1 PTPN3 PTPN4 PTPRA PTPRF PTPRS PTS PUF60 PUM1 PUS7L PWWP2A PXDC1 PXN PYCR1 QDPR QPCTL QRSL1 R3HCC1L RAB11FIP2 RAB11FIP3 RAB11FIP5 RAB14 RAB18 RAB1A RAB22A RAB29 RAB34 RAB3GAP2 RAB40B RAB4A RAB6A RAB9A RABEP1 RABEPK RABGGTB RAC1 RACGAP1 RAD1 RAD17 RAD23A RAD50 RAD51 RAD51AP1 RAD51C RAD52 RAD54L RAD9A RAI14 RALGAPA1 RALGAPB RANBP1 RANBP3 RANGAP1 RAP1A RAP1B RAP1GAP2 RARS2 RASA2 RASAL2 RASIP1 RASSF5 RAVER2 RBBP4 RBBP5 RBBP6 RBBP7 RBBP8 RBCK1 RBFOX2 RBIS RBM10 RBM26 RBM39 RBM41 RBM42 RBM45 RBM48 RBM5 RBMS2 RBPJ RBPMS2 RC3H1 RCBTB1 RCC1L RCC2 RCOR3 RECQL4 RELCH REV1 REXO2 RFC1 RFC2 RFC4 RFWD3 RFXANK RGL2 RGL3 RGP1 RHBDF1 RHBDF2 RHOT2 RIC1 RIF1 RIMOC1 RINT1 RIOK1 RLIM RMDN1 RMND1 RMND5B RMP64 RNF111 RNF123 RNF126 RNF14 RNF146 RNF167 RNF181 RNF185 RNF2 RNF212 RNF216 RNF220 RNF34 RNF41 RNF8 RNGTT RNH1 ROBO1 RPA2 RPAIN RPAP2 RPAP3 RPE RPL10 RPL15 RPL17 RPL24 RPL37A RPL7L1 RPP14 RPP25L RPRD1B RPRD2 RPS6KA3 RPS6KB2 RPS6KC1 RPS9 RPUSD1 RPUSD3 RRAGB RRBP1 RREB1 RRN3 RRP7A RRP9 RSBN1L RSPRY1 RSRP1 RTL8C RTN4 RTTN RUFY3 RUSC1 RWDD1 RWDD2B RWDD4 RXYLT1 SAAL1 SACK1H SAFB SAMD11 SANBR SAP130 SAP30BP SAP30L SAR1A SASS6 SAT1 SAT2 SBF1 SBF2 SBNO2 SCAF11 SCAMP3 SCAP SCARB1 SCML1 SCML2 SCPEP1 SCRIB SCYL2 SDAD1 SDCCAG8 SDF2 SDHA SDR39U1 SEC13 SEC16A SEC22B SEC24B SEC24C SEC31A SEC61B SEH1L SELENBP1 SELENOO SELENOT SELENOW SEMA3F SEMA4C SEMA6D SENP6 SERBP1 SERINC2 SERPINB1 SERPINB6 SETD1A SETD2 SETD4 SETD5 SETD6 SETX SF1 SFI1 SFMBT2 SFXN4 SGO1 SGSH SGSM3 SH2B1 SH2D4A SH3GLB2 SH3KBP1 SH3PXD2A SHARPIN SHCBP1 SHKBP1 SHLD2 SHMT1 SIN3B SINHCAF SIRT5 SIRT6 SIRT7 SKA2 SKIC2 SKIC3 SKP2 SLAIN2 SLC11A2 SLC12A2 SLC12A3 SLC12A4 SLC12A9 SLC17A5 SLC18B1 SLC19A1 SLC1A3 SLC22A3 SLC22A5 SLC25A1 SLC25A14 SLC25A15 SLC25A23 SLC25A28 SLC25A32 SLC25A39 SLC25A40 SLC25A44 SLC25A46 SLC26A6 SLC29A2 SLC29A3 SLC30A6 SLC35A3 SLC35B3 SLC35C1 SLC35D4 SLC35F2 SLC35F5 SLC37A1 SLC37A3 SLC38A10 SLC38A6 SLC39A7 SLC39A9 SLC3A2 SLC43A1 SLC49A4 SLC4A7 SLC6A9 SLC71A1 SLC75A1 SLC7A6 SLC9B2 SLC9D1 SLF1 SLK SLMAP SLTM SLU7 SMAD2 SMAD6 SMARCB1 SMC1A SMC2 SMC3 SMC4 SMC5 SMC6 SMCHD1 SMCO4 SMG7 SMIM11 SMIM12 SMIM26 SMN1 SMPDL3A SMYD3 SNAI2 SNAP25 SNRNP48 SNRNP70 SNRPB2 SNRPC SNW1 SNX13 SNX14 SNX19 SNX25 SNX4 SORBS1 SORBS2 SORCS2 SOX13 SP100 SP110 SPAG1 SPAG9 SPART SPATS2L SPEN SPG11 SPG21 SPG7 SPIDR SPIN1 SPIN3 SPINDOC SPINK13 SPIRE2 SPPL2B SPRING1 SPTAN1 SRA1 SRD5A3 SREBF2 SREK1 SRF SRGAP1 SRP9 SRRM1 SRRM2 SRSF10 SRSF5 SRSF6 SS18 SSBP3 SSBP4 SSH1 SSH3 SSR1 SSR4 SSX2 SSX2B ST6GALNAC4 ST7 ST7L STAG2 STAM STAMBP STAMBPL1 STARD3 STARD3NL STARD4 STAT1 STAT2 STAT3 STAT5A STAT6 STAU1 STIL STK26 STK32C STK38 STK38L STK4 STRBP STRIP1 STRIP2 STRN3 STRN4 STT3A STT3B STX3 STX4 STXBP5 STYX STYXL1 SUCO SUFU SUGP2 SUGT1 SUMF2 SUN1 SUPT20H SUPT6H SUPT7L SUPV3L1 SURF1 SYNCRIP SYNRG SYT7 SZRD1 TAB3 TACC2 TAF11 TAF15 TAF1A TAF1C TAF1D TAF6 TAF9 TAMM41 TANC2 TANGO2 TAP2 TARBP1 TARS2 TASOR TASOR2 TBC1D1 TBC1D13 TBC1D14 TBC1D17 TBC1D22A TBC1D23 TBC1D31 TBC1D4 TBC1D8 TBC1D9B TBK1 TBL1X TBL1XR1 TCAF1 TCAIM TCEAL1 TCEAL9 TCF20 TCF25 TCFL5 TCTN2 TCTN3 TDG TDRD9 TEAD1 TEAD2 TELO2 TENT2 TENT4A TENT5A TERF1 TEX30 TFAM TFCP2 TFDP1 TFPI TFPT THAP12 THOC1 THOC2 THOC6 THRAP3 THUMPD3 THYN1 TIAL1 TIMM10B TIMM17B TIMM21 TIMM8B TIMM9 TIMMDC1 TJAP1 TJP2 TLE2 TLE4 TLN1 TM9SF2 TMBIM6 TMCO4 TMED4 TMEM106B TMEM106C TMEM11 TMEM116 TMEM120A TMEM126A TMEM126B TMEM131 TMEM14C TMEM161A TMEM161B TMEM170B TMEM181 TMEM192 TMEM208 TMEM214 TMEM219 TMEM230 TMEM259 TMEM263 TMEM267 TMEM38B TMEM39A TMEM44 TMEM45A TMEM59 TMEM62 TMEM63A TMEM63B TMEM69 TMEM87B TMEM9B TMLHE TMPO TMTC1 TMUB2 TMX3 TNFRSF10A TNFRSF1A TNIP1 TNK2 TNNT1 TNPO2 TNPO3 TNRC6A TOM1L1 TONSL TOP3B TOPBP1 TOR1AIP2 TPD52L1 TPD52L2 TPM1 TPM2 TPR TPRA1 TPRKB TRA2A TRABD2A TRAF7 TRAFD1 TRAIP TRAK1 TRAM1 TRAPPC11 TRAPPC13 TRAPPC2 TRAPPC2L TRAPPC6A TRAPPC9 TRIM13 TRIM16 TRIM25 TRIM26 TRIM27 TRIM33 TRIM37 TRIM39 TRIO TRIP12 TRIT1 TRMO TRMT1 TRMT13 TRMT2A TRMT2B TROAP TRPC4AP TRPM2 TRPM7 TRRAP TSC1 TSC2 TSC22D2 TSEN15 TSEN2 TSEN54 TSG101 TSLIG1 TSPAN14 TSPAN17 TSPAN6 TSPYL2 TSTD2 TTC13 TTC14 TTC17 TTC3 TTC31 TTC38 TTC8 TTF2 TTL TUBD1 TUBG2 TUBGCP4 TUT4 TUT7 TXNDC17 TXNL4A TXNRD1 TYK2 TYW3 U2SURP UACA UAP1 UBA2 UBA3 UBA6 UBAP2 UBAP2L UBB UBE2D1 UBE2D3 UBE2E1 UBE2K UBE3A UBE4B UBN1 UBOX5 UBP1 UBR3 UBR4 UBR5 UBXN2B UCHL5 UCKL1 UCP2 UFM1 UGGT1 UGGT2 UGP2 UGT8 ULK3 UNC50 UPF3A UPP1 UQCC1 UQCC6 URB1 UROD UROS USF2 USP1 USP14 USP15 USP19 USP21 USP25 USP28 USP3 USP33 USP34 USP36 USP37 USP4 USP40 USP47 USP8 USP9X UTRN VAMP7 VARS1 VARS2 VCF1 VCF2 VEGFA VEZT VHL VLDLR VMA22 VPS13A VPS13B VPS13C VPS26C VPS28 VPS36 VPS52 VPS54 VRK2 VRK3 VTI1A VWA5A WAC WAPL WASHC2C WASHC4 WASHC5 WDFY3 WDR11 WDR19 WDR24 WDR26 WDR27 WDR53 WDR59 WDR62 WDR90 WDSUB1 WIPI2 WIZ WNK1 WRN WSB1 WWC2 WWP1 XPO1 XPO7 XPR1 XRN2 YAP1 YBEY YBX3 YEATS2 YIPF1 YPEL5 YTHDC1 YTHDC2 YWHAB YY1AP1 ZBTB38 ZBTB7B ZC3H11A ZC3H12A ZC3H3 ZC3H7A ZCCHC2 ZDHHC11 ZDHHC13 ZDHHC4 ZDHHC5 ZDHHC6 ZFAND1 ZFAND3 ZFAND5 ZFR ZFX ZFYVE1 ZFYVE19 ZGRF1 ZKSCAN5 ZMYM4 ZMYND11 ZMYND8 ZNF138 ZNF175 ZNF200 ZNF207 ZNF212 ZNF227 ZNF248 ZNF266 ZNF276 ZNF3 ZNF317 ZNF33A ZNF37A ZNF384 ZNF473 ZNF512B ZNF562 ZNF567 ZNF584 ZNF638 ZNF692 ZNF7 ZNF706 ZNF746 ZNF747 ZNFX1 ZNG1B ZNG1E ZRANB2 ZSCAN16 ZSCAN32 ZUP1 ZYG11A ZZEF1 ZZZ3
